Paper: PMC10945708
Source: Rummagene, which extracts columns of genes from supplementary tables. Genes are given as human symbols even where the study used another organism, and not in the table's order.

Column: elife-84628-supp2.xlsx-E_overlap_Visium_snRNAseq-gene_id; elife-84628-supp2.xlsx-E_overlap_Visium_snRNAseq-gene_name
Genes (51): ACOT7 AKAP12 AMIGO2 ANXA6 ARHGAP36 ATP1A1 ATP6V0D1 ATP6V1B2 BCAT1 CADPS CHGB CYB561 DBH DCBLD2 DLK1 ELAVL4 ENC1 EPDR1 FGF13 GNG3 GPX3 KIF3C MAOA NEFH NEFL NEFM PAM PARM1 PLCXD3 RAB3C REEP1 RFK SCN9A SEZ6 SLC10A4 SLC18A2 SLC6A15 SLC6A2 SNX10 SPOCK1 SSTR2 STMN2 SV2B SV2C SYT1 TH TMEM255A TMEM35A TUBB3 UCHL1 VAT1
